Paper: PMC7025138 (part 8 of 13)
Gene lists read by software from the paper's tables and supplementary files (Rummagene). Names were converted to human gene symbols, whatever the organism studied; row order is not kept.

Column: mmc2.xlsx-Table_S6-Unnamed_336
Genes (32): ALPK1, CBX6, CCDC150, CD99L2, CDX2, COPS8, EIF2B3, FAN1, GPR31, H1-1, H4C8, HDAC9, HSD11B1L, HTR6, IDUA, NT5DC3, OPN1SW, PPP2CA, PSMB7, RPTOR, SERPINA5, SLPI, SNTB1, SPA17, SPACA6, TDG, TLR10, TMEM102, TMEM117, VGLL4, ZNF696, ZNF740

Column: mmc2.xlsx-Table_S6-Unnamed_337
Genes (31): ABCA4, ANKLE2, ATF7, BCORL1, C1QL3, CABLES2, CCL22, CD300LG, CDON, DTX4, GPR161, H2AC4, HMG20A, KIF2A, LZTR1, MOSPD1, NSD1, PIGK, PPFIBP1, RFC5, SCRIB, SLCO3A1, SMG8, SNAI3, TAS2R4, TDG, TECTB, TFCP2L1, THRB, TMEM45B, ZNF761

Column: mmc2.xlsx-Table_S6-Unnamed_338
Genes (29): ANO5, ARL16, BRPF1, CALM2, CCSER2, CMC1, COX7A2L, CRY1, ELMOD1, GJD3, GSDMB, IHH, ITGA10, LMCD1, MOAP1, PGAP2, PLAA, PPP6C, RFC5, S100Z, SLC17A1, SLC2A4, SMIM15, SYS1, SYT3, TRPM6, UBE2T, ZNF155, ZNF165

Column: mmc2.xlsx-Table_S6-Unnamed_339
Genes (30): AFG3L2, AGA, ATP5MC3, CATSPERG, CEP85, CMC1, CSNK1G1, CST5, CSTA, FIG4, KRT8, LRRC52, MRI1, MTMR1, P4HA1, PKIB, PRM3, RASSF6, RIN3, RNF128, RSPH3, RUFY4, SAMM50, SCRN3, TACR1, TAFA3, TMSB15A, UBAC2, UBQLN1, ZNF92

Column: mmc2.xlsx-Table_S6-Unnamed_340
Genes (31): ARHGEF25, ATP5MC3, CD82, CHRNB1, COL6A1, EML2, FAM124B, FAM178B, FBXO5, FMNL1, FRMD6, GDPD5, GNAQ, GP2, ICOS, KLC1, KMT5C, LILRB1, MGAT4A, OR7C1, PLEKHH1, PPP1R2C, PRICKLE4, SATL1, SUCLG2, TANGO2, TLCD1, TLCD5, TRIM59, ZNF460, ZNF747

Column: mmc2.xlsx-Table_S6-Unnamed_341
Genes (31): ADD2, AK8, BANF2, CASP5, CDK2, CLEC6A, COL6A2, CSDE1, CYP11B2, CYS1, EBLN2, ECM1, FBXL20, FOSB, GSS, GTPBP8, ICOS, IL12B, INHBE, KPNA1, NMRAL1, OR52E2, RAB32, RBBP5, SERPINB4, SERPINF1, TCF12, TOB2, TRMT2B, UTP14A, ZNF468

Column: mmc2.xlsx-Table_S6-Unnamed_342
Genes (31): CALHM1, CCNI2, CDC37L1, CEBPD, CNOT9, DOK5, DTX3L, FTMT, GRIK1, HENMT1, HINFP, HNRNPLL, ID4, IQCC, KCNJ11, KREMEN1, PDE9A, PHOX2B, RBM45, RELB, RNF182, SAP30, SUB1, TNK2, TOB2, UGDH, ULK4, UQCR11, YPEL2, ZNF609, ZNF687

Column: mmc2.xlsx-Table_S6-Unnamed_343
Genes (30): ANKRD12, CHST4, CLDN9, COL1A2, COPB1, DDX51, DDX52, DEFB116, FLACC1, FUCA1, FUT7, H2AC15, H6PD, HENMT1, ITPK1, LPIN3, MACROH2A1, NR1D1, PRKCB, RAMP3, SEC62, SERPIND1, SSR2, TFAP2E, TMA16, TNIP2, USP34, ZAR1, ZNF777, ZPBP2

Column: mmc2.xlsx-Table_S6-Unnamed_344
Genes (30): ABCC11, CACNG8, CHAF1B, COL9A1, CRPPA, CYB5A, DDX52, DDX55, DDX6, DNAAF11, EMCN, ERP44, IDO1, KLHL12, MEIS2, MTOR, NFKBIZ, PCNT, PGBD2, POLR2M, PTPRA, PTPRQ, RASGRF2, RCL1, SYNE2, SYT6, TUSC2, ZFP30, ZNF212, ZNF438

Column: mmc2.xlsx-Table_S6-Unnamed_345
Genes (30): ABCA3, ADAP1, ANKRD27, BCHE, BICRA, BPIFA2, CACTIN, CD52, CLN6, CYFIP2, DESI2, DOCK2, EIF1, ERP44, KCNE1, KIF3A, LY6K, MEOX1, OR9Q1, PACS1, PLA2G4E, POU5F2, RNGTT, SSH1, TIMM50, VSTM2L, XKR9, YBEY, ZKSCAN4, ZNF670

Column: mmc2.xlsx-Table_S6-Unnamed_346
Genes (28): ANKRD27, ANKRD53, CCDC181, CCDC50, CD300LB, COPS7A, DTD2, DUSP23, FASTKD3, FSCB, GMFG, KRT33A, NFKBID, OGDHL, OR1A1, OR6Y1, ORAI1, PDZD2, RCCD1, RNF125, SHD, SLC2A7, SORD, SPIN4, TOMM40, UTP20, ZMYND11, ZNF551

Column: mmc2.xlsx-Table_S6-Unnamed_347
Genes (27): AKAP8, CAND2, CCDC50, CDC40, CST8, DNASE1, FBXL13, GALNT3, GUCY2D, HTN3, KDSR, LATS1, LY9, MCTP1, MYRIP, NAGK, PBX4, PRKDC, RNF175, SCRT1, SLC23A3, SLC35E1, TEFM, TPI1, TSPAN15, TXNDC9, UBALD2

Column: mmc2.xlsx-Table_S6-Unnamed_348
Genes (29): ABCB7, AMDHD2, CLPTM1, COA3, CST9, ENY2, FAM131A, GCNT2, GORAB, HOXA6, IGSF9, KLHL27, MOB1B, PARD3B, PIP5K1B, PLAG1, PLCB1, PRKCE, RABGEF1, REL, SLAMF6, SLC24A2, SLC45A1, SSNA1, TCIRG1, TEFM, TFF1, TMCC1, TNFRSF12A

Column: mmc2.xlsx-Table_S6-Unnamed_349
Genes (29): CCDC66, CDC16, CLPTM1, COL18A1, COPS8, EGR3, FFAR2, GATA5, GOLGA6D, GPHN, HSD17B7, ISOC2, KCNT1, KLHL11, LAMTOR5, LIG4, MOV10, PGPEP1, PPP1CB, PRODH, PTPN18, SCARF2, SLC35F4, SPOCK2, TBX22, VCL, ZNF396, ZNF567, ZSCAN25

Column: mmc2.xlsx-Table_S6-Unnamed_350
Genes (27): AMFR, ANKHD1, ANKRD54, APOBEC3D, CCDC33, CCDC66, EMP2, FBXL12, FRAT2, GJB3, GPR162, GRIPAP1, GTF2H3, IRX3, NDRG1, PAQR3, PIGK, PLD3, POU3F4, PRR23B, PURA, RDH11, STAT2, UBTF, VLDLR, ZCCHC17, ZFAND4

Column: mmc2.xlsx-Table_S6-Unnamed_351
Genes (27): BSDC1, BTBD6, CCL17, CERS5, COMMD10, DIP2C, FAM110B, GGA3, GPIHBP1, GPR137B, KCNQ3, KRT81, MITD1, MYOD1, NUDT5, OR51A7, PSME3IP1, PYGM, RDH11, SCAMP1, SCRN1, SLC35G1, SMIM15, THAP7, TYW2, UBOX5, VAPB

Column: mmc2.xlsx-Table_S6-Unnamed_352
Genes (28): AKT2, CDCP1, CENPI, DEFB115, ERC1, GNPDA2, GTF3C3, HSD17B4, ITGB1BP1, KREMEN2, MELTF, METRNL, MGARP, MITD1, OR9H1, PLPP1, RHOB, SLC1A2, SLC39A8, SLC7A7, ST6GALNAC2, SWI5, TMEM120B, USPL1, ZFYVE1, ZNF217, ZNF511, ZNF92

Column: mmc2.xlsx-Table_S6-Unnamed_353
Genes (29): ATP10D, CEBPA, DMRTB1, DPPA5, ELAVL1, GGT5, HES7, IGF1R, INTS5, KDM4C, MGAT4A, NEDD8, NMU, NUDT7, PECAM1, PECR, PNMA8B, PSMD12, RNASE7, SRRM2, STRA8, STX17, TTC17, UBE3B, UCMA, USPL1, VAMP1, YTHDF1, ZNF790

Column: mmc2.xlsx-Table_S6-Unnamed_354
Genes (27): ATF6B, BRINP2, C5AR2, ELAVL1, ELP4, GDPD4, GHRH, H1-2, HIRIP3, IFNA16, IQCE, NDP, PLXDC1, POLR1D, PSMC6, RHOU, RPRD2, SLC11A2, SP5, SPPL2C, SUSD2, TCF12, TIAM2, TMEM14B, TPCN1, TRIM66, TRIM9

Column: mmc2.xlsx-Table_S6-Unnamed_355
Genes (29): AP5S1, ARL13B, CASTOR2, CCK, CCKBR, CCNL2, CDC37L1, COX4I1, DHRS7B, DUSP7, EID3, EPHB1, EVA1C, FAF2, GPR25, H1-2, ING2, KRTAP11-1, LRRFIP1, MATCAP1, MMAA, NTM, RNF41, TEX38, USP7, ZBTB39, ZNF430, ZNF765, ZNF774

Column: mmc2.xlsx-Table_S6-Unnamed_356
Genes (29): ANXA11, APEX2, ATAT1, BMS1, COPB1, DHCR7, DUSP21, EID3, EXOC5, H3C6, HEBP1, HSPB6, LYG2, MORN2, MYH7, NEMP2, NIP7, NOX1, NRIP2, PDIA5, PNPLA3, SDR39U1, SLC35A3, SLC39A9, SMO, SRSF12, SYNE3, YTHDF2, ZNF566

Column: mmc2.xlsx-Table_S6-Unnamed_357
Genes (28): ABCD2, ABCG4, ACTR6, ARPP21, C1QTNF6, CHAF1B, CP, EHBP1L1, GET4, GLS2, GNS, GTF2F2, HOXD11, LHX6, MESP2, NCSTN, NGEF, PCDH10, PGBD4, RAB8A, RNF183, RPS6KA1, SCTR, SLC35A3, SZRD1, TMEM248, UNK, WNT9B

Column: mmc2.xlsx-Table_S6-Unnamed_358
Genes (29): ASIC3, BCAP29, BRCA1, CRCT1, CYLC2, DDAH2, DESI2, DSG1, ENG, GTF2F2, HHIP, IL3, KBTBD8, KNOP1, MEAF6, NAIF1, NCAPD2, NDUFV3, NXPH3, OR5D18, PDAP1, PIGG, R3HDM1, RPS29, RTN4IP1, SACK1C, SESN1, SNAPC5, TRIM14

Column: mmc2.xlsx-Table_S6-Unnamed_359
Genes (28): ACYP2, CD244, CNNM2, CTSD, DTD2, ERI3, FCN3, GARIN4, HMGN4, IPPK, KLK8, L3MBTL1, MEAF6, NAA40, NAIP, NUDT4, PDE4C, RASL11A, SLC17A2, SLC26A11, SOHLH1, SPART, SPESP1, TMEM25, TPR, VCP, ZCCHC3, ZNF326

Column: mmc2.xlsx-Table_S6-Unnamed_360
Genes (26): ARNT, DPY19L4, DYNLRB1, EMP3, FOXC2, GALNT3, GPC2, GPR22, HILPDA, LAMB4, MACO1, METTL23, MUS81, NUDT6, OR6T1, PARD6A, PCDHB1, PDIA3, SLC38A1, SMAD5, SMPD4, SPART, TBC1D5, TSSK3, YWHAH, ZNF510

Column: mmc2.xlsx-Table_S6-Unnamed_361
Genes (28): ADH1B, ATP1B1, CACNB3, CFDP1, CHIA, CRELD1, DIO2, DIPK1A, DPY19L4, GORAB, HDAC4, HDX, IL10RB, IRF2BP2, LAMP5, NDUFC2, OR1M1, PDSS2, PDXP, PPIE, PRKAB2, PSAT1, TBC1D1, TMEM74B, TRIM50, TRPV5, USP44, ZNF397

Column: mmc2.xlsx-Table_S6-Unnamed_362
Genes (28): ABHD17C, ALPP, ANKIB1, ASCC1, BTBD17, BTK, CD7, CDK13, CDK15, CEACAM19, CHADL, CHRM3, CR1L, LAPTM4A, LIG4, LILRB5, MCUR1, OR13J1, PITPNM3, PRRG1, PSAT1, SAMD1, SLFNL1, TCFL5, TES, TM4SF20, ZFP2, ZNF304

Column: mmc2.xlsx-Table_S6-Unnamed_363
Genes (27): ABHD17C, AKR1B1, ALG8, ANKRD13A, ARMC9, BIRC2, BMPER, CCDC54, CUX1, DLG4, GLA, GNAI1, HPD, IL20RA, INSRR, MAVS, NLRP5, PAQR3, RAET1G, RNF208, RO60, SRI, SRPRA, SYNGR2, TEX13A, TSNAXIP1, YES1

Column: mmc2.xlsx-Table_S6-Unnamed_364
Genes (26): ACSL5, APOOL, ATP8A2, BLZF1, CACNA1F, CBLC, CENPQ, COMMD10, DLG4, EFHB, FAM78A, FNDC1, FSD1L, HIGD1C, IRF3, KCTD17, MEPE, NUPR1, OR52D1, PIGS, RDX, RPN2, SAMD8, SLC2A12, SPAG7, XRN1

Column: mmc2.xlsx-Table_S6-Unnamed_365
Genes (28): ACTR5, CACNA1A, CARD18, CDADC1, COL20A1, CS, DCTN6, DDIT4, FAM91A1, GALNTL6, HAVCR2, HS1BP3, INTS11, KLHL1, LACRT, LRRC28, ME1, OR5I1, PEX12, RDX, RNF5, RUBCN, SLC16A14, SLC39A8, TBC1D31, TRAF3IP3, TXNDC15, ZNF681

Column: mmc2.xlsx-Table_S6-Unnamed_366
Genes (28): AP1M2, ARID3C, CAMP, DCTN6, DHX36, DLC1, ESR2, FBXW12, FGD5, GLUD1, ITPKC, KIRREL2, MCEE, MPLKIP, MUL1, NOTO, OR9I1, PMFBP1, PSMD12, RBMX2, SLC60A2, TAF1C, THRA, TMEM130, TMEM145, TNRC18, WNT7A, ZNF362

Column: mmc2.xlsx-Table_S6-Unnamed_367
Genes (27): ABAT, APOL5, ARRDC5, C1QTNF2, CCDC122, CCNP, CDH15, CEP95, CNKSR2, CTNNBIP1, DDX31, DOCK8, FBXL17, GLUD1, HBZ, IFT27, KRTAP26-1, LYSMD4, MRPL42, NEK11, NFKBIL1, PSMC6, PTPN13, SERPINB8, USP27X, ZNF626, ZNF689

Column: mmc2.xlsx-Table_S6-Unnamed_368
Genes (24): BLID, CNKSR2, CPE, DHX30, ERGIC2, FUT2, GNMT, KCNA10, LRRFIP1, MC2R, NIBAN2, PDK2, POSTN, SLC38A10, SLC38A7, SLC4A8, SLC9A5, STARD10, STX7, TCP10L, TMEM132E, TMEM174, TNK1, USP36

Column: mmc2.xlsx-Table_S6-Unnamed_369
Genes (27): ACADS, CALB2, CAPN10, CCNYL1, EDIL3, ERGIC2, ETV1, EXOC5, FNBP4, HGF, ITGBL1, KIAA1143, KRT7, LAMA4, NDUFA13, NLRP3, NOP58, PADI3, PDCD10, PITX2, REV1, RIOK1, SLAMF9, SQOR, TOR1B, VDAC2, VPS35

Column: mmc2.xlsx-Table_S6-Unnamed_370
Genes (26): ACTR6, B4GALT6, BRAT1, DDX23, DSC1, EDA2R, EFEMP1, GKN1, GLYCTK, H2BC15, HNRNPL, IFT172, KLF15, KLHDC2, NCMAP, NDUFA13, ORAI3, PFKP, PGAM2, PYDC2, SECTM1, SNX19, SYNC, TOP1MT, USP51, ZNF560

Column: mmc2.xlsx-Table_S6-Unnamed_371
Genes (28): ALK, ARFGAP1, ARHGEF17, BRAT1, CCDC137, CRISPLD2, DCLRE1B, EPM2AIP1, ERP27, EXD1, FADD, FAM20B, FRS2, KBTBD8, KCNIP3, LGALS12, LRRTM2, MLX, NPIPB15, OR4D5, SALL4, SH3BP5, SNRPE, SPPL2B, SRGN, TSPAN4, UNC50, WFDC1

Column: mmc2.xlsx-Table_S6-Unnamed_372
Genes (25): ACAD9, ARFGAP1, BAG2, COQ10A, CR1, FAM25A, HGS, HMGN4, HRNR, HSPB8, LAMA2, MFSD2A, MTSS1, MYMK, NRBP2, OR2M5, PANX2, PGLS, PRELID3B, PWWP3B, TMED2, TRIM56, UGGT1, ZC4H2, ZNF461

Column: mmc2.xlsx-Table_S6-Unnamed_373
Genes (28): ACACB, ADCY10, ADGRV1, ATP10A, BAG2, CDK5R2, CHST7, CNPY1, COQ6, DDR2, EFR3B, FASTKD5, ITGAL, MAB21L2, MAGEF1, MLLT1, PGM2, PTTG1IP, QSER1, RPL7, RPRD1A, SHMT1, TMEM179B, TPPP2, VPS13D, WNK2, YPEL5, ZNF428

Column: mmc2.xlsx-Table_S6-Unnamed_374
Genes (27): ALPK1, ATP8B3, CLCC1, CLP1, CSF3, DCAF15, EBAG9, GEMIN5, GOLIM4, GRAMD2A, KCTD5, LAMTOR1, MAGEF1, MMP17, MREG, PHOX2A, POM121L12, RAPGEF1, RFX1, RPS16, SMAD5, SNAI1, STEAP3, TRPC1, TRPC4, UCK1, ZNF292

Column: mmc2.xlsx-Table_S6-Unnamed_375
Genes (26): ABCB5, ATP5MG, C1D, CCDC136, CFL1, CINP, DHDH, ELF3, GK3, HNF1A, IFNW1, IRF2BP2, ITCH, KCNRG, LYZ, MREG, PPFIBP1, PSRC1, RGS14, S1PR2, SMCO4, SPAST, SYTL1, TMEM61, TRAM2, ZNF527

Column: mmc2.xlsx-Table_S6-Unnamed_376
Genes (27): ACER1, ANKIB1, CD300E, CRB1, EMB, EXOSC1, FH, FOXB1, GDF5, GPD1, GRIK3, LHX3, MAP4K3, MGST3, MYL7, OR10H4, OTX1, PHLDA1, PUSL1, RNF115, SEC31A, SLC39A13, TMEM182, TMEM61, TUBG2, ZNF267, ZNF563

Column: mmc2.xlsx-Table_S6-Unnamed_377
Genes (28): ANP32B, BIRC2, CALHM5, CNBD2, DSN1, EIF3J, GMPS, GTF2F1, HSH2D, IRF4, ISL2, KCNH4, LIN28A, MLN, MTMR1, NUDCD2, PABPC5, PHLDA1, POLR3A, PSMD14, PTPDC1, RTN2, TANK, TET1, TXNL4B, UMOD, VWA3B, XBP1

Column: mmc2.xlsx-Table_S6-Unnamed_378
Genes (26): ABCD1, ABHD16B, ABTB3, ACTL6B, BMP5, CYP2E1, DTYMK, EN2, GLIS2, IL1RN, METTL16, NEK9, NUDCD2, OLFM2, PFDN5, PIK3R1, PLEKHH1, PNKD, PROK1, PRR11, RAPSN, RBM43, THNSL2, TMEM243, UBL3, VSX2

Column: mmc2.xlsx-Table_S6-Unnamed_379
Genes (28): ABCG1, ADAMTSL3, ANKRD52, BCL9L, BLZF1, DCAF12L2, DCD, DEGS1, ECEL1, EMC1, FANCM, IL20RB, L3HYPDH, MTMR12, NBEAL1, OR10G9, PIK3R1, SERPINB9, SLC26A8, SLC27A4, SLC3A1, THAP5, TP53RK, TSPAN17, TUBGCP5, UBE2G2, UTP14A, ZFP69B

Column: mmc2.xlsx-Table_S6-Unnamed_380
Genes (28): ARFGEF3, ARHGAP17, ARHGAP28, ATP1A4, BORA, CEND1, CLEC14A, CRLF2, CTDSPL2, DET1, FAM91A1, FANCM, FOLH1, GRIK1, HOXA3, LST1, MED11, NAA30, NME9, NMT2, OR52K1, PATZ1, RNASE12, SFSWAP, SULT6B1, UBXN7, ZNF25, ZNF281

Column: mmc2.xlsx-Table_S6-Unnamed_381
Genes (28): ARHGAP21, ARHGAP8, BORA, DALRD3, DHX36, EFCAB6, ENOSF1, GATA4, GBA3, GDF3, GPATCH1, H6PD, INHA, KBTBD6, KCTD21, KDM5C, NFYB, NUP88, OLFM4, OR52H1, PI3, PKD1, RCSD1, SMIM8, SPINK13, TAX1BP1, VWA2, ZNF652

Column: mmc2.xlsx-Table_S6-Unnamed_382
Genes (27): ADH1A, ALOX15B, ARHGAP21, ARRB1, ASB12, CFHR5, CLDN17, DAPK3, DCPS, DDX55, DEK, FAM186B, GOLGA4, HUNK, KIZ, LHFPL1, MED14, MRPL42, NMUR2, OR2Y1, PLPBP, SFXN3, SNRPA, SPIRE2, TSPYL2, VGF, ZNF148

Column: mmc2.xlsx-Table_S6-Unnamed_383
Genes (26): AASDH, CRYBG2, CTH, DDA1, ERVMER34-1, FGF5, GOLGA4, H2AC7, HSPA1L, HTR1F, HVCN1, KRT5, MBOAT2, NME7, PSG7, RSAD2, SHOC2, SIRPD, STX7, TG, THAP2, TOPORS, USP37, ZNF436, ZNF670, ZSWIM2

Column: mmc2.xlsx-Table_S6-Unnamed_384
Genes (28): ARL14EP, ASB6, BEX4, BGLAP, CEACAM16, CXCL17, CYP4A22, DHX33, FAT4, GAS2L3, GUCA1B, HACD1, HLTF, INCA1, KRT2, MAP4K2, MYO9A, OR4C15, OR56A1, OR5L2, PDCD10, PITPNB, SHC1, TOX4, TRIM23, TSHB, USP13, ZNF436

Column: mmc2.xlsx-Table_S6-Unnamed_385
Genes (26): ACTRT1, AIF1, ATP5ME, BEX4, CLIC5, COL9A3, DDX53, DLX1, ENGASE, FOXD4, GBP5, GPRC5A, HES3, IAH1, IVD, MAP3K8, NUP58, PEX11B, PLIN2, PSCA, RNASET2, SNRPD1, SORD, SPECC1L, ZNF266, ZNF501

Column: mmc2.xlsx-Table_S6-Unnamed_386
Genes (28): CA6, CDKL5, CLIC5, CSF2RA, DOT1L, FAM167B, FBXO22, GLCE, GRID2IP, HES2, HSD17B14, IL11RA, ITPRID2, KLHDC2, LATS1, LRRC18, MBD5, METTL18, NEUROG1, NUDT11, SCAMP4, SLC10A1, SPSB4, TMC4, WFDC2, ZCWPW1, ZNF224, ZNF880

Column: mmc2.xlsx-Table_S6-Unnamed_387
Genes (28): ACD, ADAMTS16, ASB15, CARD9, CCDC117, CHST13, CLCN3, DMBX1, E2F1, EIF2B3, FAM177A1, GPR160, INHBB, KLHL27, METTL18, NR2F1, OR8J1, P3H2, RIPOR1, SLC16A10, SP2, SRGN, SSX1, TCEAL9, THAP1, TMED8, TRIM67, ZMAT3

Column: mmc2.xlsx-Table_S6-Unnamed_388
Genes (27): BICD1, BRD9, CCDC117, CCDC88A, CHAD, CPLX2, DDHD2, FTSJ1, GEMIN7, GPR45, LY6D, MADCAM1, NSMF, PGLS, PTPN18, PTPRR, RAB5A, RASGEF1C, RILPL2, ROR2, SCRIB, TBP, TMEM64, TPRG1L, YIPF4, ZC3H7B, ZNF384

Column: mmc2.xlsx-Table_S6-Unnamed_389
Genes (27): ALPL, ANKRD26, APOL6, BCL6B, CALM2, CCDC57, CDH23, CEMP1, DCAF13, DDHD2, DHRS7C, FGB, G0S2, GRIPAP1, KRT18, LPCAT4, LRRC43, MAGEH1, PDLIM4, PRPS1L1, RGS9BP, RPL27, RXFP4, SUCO, TMEM253, UBE2W, ZNF638

Column: mmc2.xlsx-Table_S6-Unnamed_390
Genes (27): ACY1, ADAMTS8, AFG3L2, ASH1L, CFAP58, COLEC11, CYP17A1, FAM186A, FOXJ1, GABPB1, GSTCD, HCN4, LYRM7, MAGEH1, MGMT, PGM2, PUS7L, RPS13, RRAGB, TERF2, TFIP11, TMEM151A, TYW2, VPS26C, ZNF284, ZNF518A, ZNF646

Column: mmc2.xlsx-Table_S6-Unnamed_391
Genes (26): EBAG9, EML2, ERC1, FETUB, GFPT1, GNAL, GSTCD, GUCA1A, HCFC2, HIC2, KRTAP2-2, MRE11, MROH6, NDE1, NUTM2D, OTULIN, RABGAP1, SAMD4B, SLC46A3, SPATA9, TDRD10, TGM5, TIA1, TMED9, UBAP2, WDR6

Column: mmc2.xlsx-Table_S6-Unnamed_392
Genes (26): AGXT, ANXA2R, ARMC5, ATP1B4, ATP5MG, FAM117B, HCCS, HTR1D, IFT38, LRRC75B, MARCKS, MTHFD1, OR10Q1, OR4X2, OTULIN, PGM2L1, PNMA6A, RASGEF1B, SLC16A12, SLC35F3, SSX7, STAC3, TTC17, WDR55, ZBTB16, ZNF813

Column: mmc2.xlsx-Table_S6-Unnamed_393
Genes (27): BIK, CASP9, COL6A2, COL7A1, COX6A1, DLX3, FGFR4, GALR2, KERA, LAGE3, MAGEC3, MAP4K3, MRPS27, NNT, OPRL1, OR5B3, RARRES2, SENP6, SUSD2, TRA2B, TRPV2, TXLNA, TXNRD3, USP25, UTP4, VTA1, ZNF813

Column: mmc2.xlsx-Table_S6-Unnamed_394
Genes (25): ABCC10, ATP2B3, CADM3, CCNL2, CRAMP1, CSPG5, EIF3J, EIF5A2, FBXL19, GADD45B, LPAR5, MYBPC3, NNT, OR5K1, PABPC4L, PDE3B, PXT1, RNF152, RSPH9, SEMA3B, SFRP5, SH3BP2, TMEM54, TUBA3C, VPS13B

Column: mmc2.xlsx-Table_S6-Unnamed_395
Genes (26): ATG10, BDKRB2, CAV3, CD63, ESRRG, HINFP, HMGA2, LDHAL6A, LEPROT, MAPRE3, MED6, NIF3L1, NRIP2, OR5M3, P3H1, PPP1R13B, RAB35, RBP2, SC5D, SH2D6, STAB2, TMEM165, TMEM243, TUBA3C, TYSND1, ZBTB1

Column: mmc2.xlsx-Table_S6-Unnamed_396
Genes (26): BPHL, CDK11B, DDX17, DDX51, DEGS1, FOXP3, GNPDA1, IAPP, IGFL1, ITM2B, KANSL1, KCNAB1, MRPS16, NALCN, NCKAP5L, NIF3L1, NLRP13, OR1S2, PNCK, SETD1A, SNX16, STK32C, TBC1D21, TIGD2, TMEM242, TSPAN19

Column: mmc2.xlsx-Table_S6-Unnamed_397
Genes (27): ADCK1, AP1G1, ATRX, CCL20, CTDSPL2, DIMT1, ELF4, ELOC, EMX2, FEM1C, GM2A, GPER1, HADHB, KRTAP5-3, LAD1, OR9Q2, PAX1, PGAM4, PLN, PSKH2, R3HDM1, TIGD2, TINAG, VWA7, ZNF212, ZNF564, ZNF654

Column: mmc2.xlsx-Table_S6-Unnamed_398
Genes (27): ABCA3, ADIRF, ADM, ASF1B, ATRX, CRISPLD1, DBR1, DEFB112, FCN1, GPR174, IL38, KBTBD6, KLK11, LDLR, NAA40, NRTN, PHF21B, PIGL, PITPNM2, PPP3CB, RBM12, RBMS2, SAMD7, SCAPER, ZC3H4, ZNF614, ZNF644

Column: mmc2.xlsx-Table_S6-Unnamed_399
Genes (25): CTSA, DBR1, DEK, GPR107, HTR4, ITGB1, KRT36, KRTDAP, MAPK4, MOSPD3, NDUFAF6, NEK3, OLFML1, RAB3GAP1, SLC6A19, SPATA32, ST3GAL5, TGM7, TNKS, TOMM40, TRMT112, VPS26A, XPR1, ZNF133, ZNF24

Column: mmc2.xlsx-Table_S6-Unnamed_400
Genes (26): ASXL3, ATP1B1, CEP152, GPR180, GTF3C6, IPO5, KDR, METTL2B, NECTIN3, NUP62, PLXDC2, PRM2, PRR15L, PRXL2C, RING1, RTP1, SCFD1, SMAD9, SP140, STN1, TBC1D7, TNKS, TNNT3, TOPORS, TRMT1L, ZNF280D

Column: mmc2.xlsx-Table_S6-Unnamed_401
Genes (27): AANAT, ASPHD1, ATP13A5, CEP152, DZIP1, ELP5, FGF16, HEMK1, HLTF, KHDC4, KLC4, LCE1A, LRP1B, MAML2, NAP1L1, PBX4, RAD52, RHOJ, RRAGC, S100P, SORT1, TM4SF20, TRPM4, VPS37C, ZBTB43, ZNF721, ZP3

Column: mmc2.xlsx-Table_S6-Unnamed_402
Genes (26): ANKRD13A, ANKRD2, CD1E, COA3, DEFB118, DPY19L1, FBRS, GOLGA7B, KRTAP13-1, LRRC10, MAP3K8, NFXL1, OLAH, PIK3IP1, PMS2, RIOK2, RRAGC, SACK1E, TIPRL, TM2D3, TNRC6A, VAMP5, WDFY4, ZDHHC9, ZMYM5, ZNF565

Column: mmc2.xlsx-Table_S6-Unnamed_403
Genes (26): ANAPC16, BMX, COX14, DLEU7, DPRX, ERAS, GPR149, HIGD1C, HSP90B1, HTN1, ISOC2, LOXHD1, MRTFA, MTURN, NFXL1, OPALIN, PMPCB, PRPF19, RAMP2, STARD3NL, SYNCRIP, TIMM8B, TOGARAM1, TRIM62, WNT2B, ZNF180

Column: mmc2.xlsx-Table_S6-Unnamed_404
Genes (26): BPNT1, CAMK2B, COMMD2, FAM181B, FBXO22, GSTA4, HAVCR2, IGSF1, LPAR6, LRTM2, MFF, NAA20, NECTIN4, OVGP1, RGS8, SEMA3C, SEZ6L, SLC25A52, SLC35B2, SLC7A10, TACO1, TMEM135, TOGARAM1, TOP2B, TPM3, TRIM41

Column: mmc2.xlsx-Table_S6-Unnamed_405
Genes (27): AGR3, ANGPT4, ANKRD54, ANKS4B, ARAP2, ARFGAP2, ARHGEF40, CAPN14, CD177, CYP4A11, DGKE, ESR2, GPR160, IGFBP2, MFF, PLCL2, POLN, POLR1G, SDHAF2, SLFN11, SMPDL3B, TMEM128, TOE1, VPS29, ZHX3, ZNF383, ZNF91

Column: mmc2.xlsx-Table_S6-Unnamed_406
Genes (26): ARHGAP42, CCM2L, CEBPG, CKAP2, CLIC6, CLRN3, EIF2B2, IFITM2, LRP5, LRRN4, NBPF3, NFKB1, NUP93, PGF, PLCB3, RADIL, SHISAL1, SLC19A2, SLC49A4, SP140L, TAS2R38, TMEM64, TRH, UCHL5, USP27X, ZNF383

Column: mmc2.xlsx-Table_S6-Unnamed_407
Genes (24): AHSA1, CCDC90B, CCR1, CCR4, CNGA4, CTNNA1, DCAF13, DRD3, FANCA, FKRP, GPBP1, H4C16, HOXD10, MCOLN2, MPRIP, NELL1, NRG1, PLCB3, PRH2, PRLHR, STX11, TBCE, TNNT1, ZNF624

Column: mmc2.xlsx-Table_S6-Unnamed_408
Genes (27): ACOX2, AKT2, CCNF, CCR4, CEACAM7, COPS9, CSH1, ETV5, FDFT1, FZD10, GJA4, GRIN3B, GTF3C4, INTS3, KIAA1143, LYRM7, MTRR, ODAD3, PCDHA4, PSMC1, RNF2, SH3BGR, SYF2, TUBD1, VAMP7, ZMYM2, ZNF808

Column: mmc2.xlsx-Table_S6-Unnamed_409
Genes (26): CDC14B, CLIC4, DDB2, ERF, ERI1, FDFT1, FLRT1, FPR3, GFPT1, GRK7, INTS5, KCNK3, LRRC3B, MRGPRX4, PKNOX1, PLCD1, POU4F2, PTX4, RPS14, SPATA31E1, SPRYD3, SRF, STK24, TIMP4, UGCG, USP51

Column: mmc2.xlsx-Table_S6-Unnamed_410
Genes (27): ACTL7A, AKAP7, ALDH2, ALK, ANKRD16, B4GALT1, BAIAP2L1, CA11, CCDC172, CDC14B, DLX2, FAM117B, HIRIP3, HLA-B, HTR1A, HTRA2, KCNC3, NDUFB3, RENBP, RGS13, RHEB, RPAP3, SMU1, TNFRSF1A, TUSC1, USO1, ZNF680

Column: mmc2.xlsx-Table_S6-Unnamed_411
Genes (27): ATP5MGL, CAVIN3, CNTNAP3, CUBN, DNLZ, FBXO32, FLT1, FN3K, GALNT2, H2AC13, HCRTR1, HHIPL1, KDELR1, MICU1, NAF1, NPPA, NRBP2, OTOP2, PSG2, SKA2, STK38L, TRUB1, USO1, VTA1, XRCC4, ZNF830, ZSWIM7

Column: mmc2.xlsx-Table_S6-Unnamed_412
Genes (25): ADCY10, AMBP, CMTM4, COX4I1, GJB1, HCRTR1, KRTAP20-3, LRP3, MLLT6, MOG, MPC2, MYO18A, NPY5R, PDE3B, PLRG1, RPL3L, SLC9A3, TBC1D15, TEX13B, THNSL1, TSPAN2, UGT2B11, WDR12, ZNF169, ZNF613

Column: mmc2.xlsx-Table_S6-Unnamed_413
Genes (27): ASGR1, CDKL3, CNR1, CRHR1, CYP2R1, DCLRE1C, DEPTOR, FSCN1, HHLA2, LRRTM3, METAP1D, PAGE4, PCDHGA7, PLRG1, PUDP, RFX5, TAS2R9, TBPL2, TMEM167B, TMPRSS5, TUBB6, WBP4, ZBTB1, ZKSCAN1, ZNF18, ZNF367, ZNF598

Column: mmc2.xlsx-Table_S6-Unnamed_414
Genes (25): ANKRD7, APOLD1, ATXN1, BMS1, C1S, DDX1, DNAH6, E2F6, EPHX1, FN1, GOLIM4, GREM1, HAPLN4, ITM2B, NMBR, PCGF6, PLA2G12A, PUM2, RAB6A, RFX5, TNFSF14, URAD, WNT10B, ZMYM1, ZNF845

Column: mmc2.xlsx-Table_S6-Unnamed_415
Genes (25): ABCA1, ARRDC2, BDKRB1, CENPS, CLDN4, CRMP1, FEM1C, HDHD2, HLA-DPB1, HOXA13, HPR, KCNRG, KRTAP20-4, LMO1, NBAS, OR1I1, PDSS1, PLA2G12A, SPATA13, TEX29, TRIL, UNK, ZNF138, ZNF446, ZNF627

Column: mmc2.xlsx-Table_S6-Unnamed_416
Genes (25): AGAP2, ARG1, ARSJ, ATP6V0A4, CCDC9, CRYL1, DSTN, EXOSC1, FANCG, HTR1E, KRT28, KRTAP21-2, PDSS1, PHYKPL, RBM12, SNAP29, TAF11, TCEAL1, TEKT2, TIRAP, TMEM207, TRUB2, VDAC1, ZBTB7A, ZNF569

Column: mmc2.xlsx-Table_S6-Unnamed_417
Genes (26): API5, ARHGDIB, ASCL4, ASIC3, AWAT1, BOLL, CD48, CGB1, DDI1, ERCC2, ERP29, IL17REL, INPPL1, ITGB1, LIN28A, NDST1, NOL6, NUP37, NUTM2G, OR5C1, PEX19, TAF11, TMPRSS6, UBE2E1, WDFY2, ZNF649

Column: mmc2.xlsx-Table_S6-Unnamed_418
Genes (25): ADAM20, APCS, CMAS, DMRTC2, EP400, FBXO15, FHOD1, GAP43, GOLGA5, GPR62, GPX3, IPO5, KRTAP4-1, KYAT1, MYNN, OLFML2A, OR1L4, PEX19, PI4K2A, PRR11, SLC26A11, SLC38A3, TMEM201, TNPO1, UQCRB

Column: mmc2.xlsx-Table_S6-Unnamed_419
Genes (24): BRCC3, CLGN, COMP, DPPA3, DRD1, GJB2, GOLGA5, LALBA, LGALS3BP, LHB, LMNB1, MCM7, MUS81, NAP1L1, NBEAL1, OR8D1, RIT1, RRP8, STK17B, THOC7, TMEM252, TSC1, TTC36, ZNF618

Column: mmc2.xlsx-Table_S6-Unnamed_420
Genes (25): ADGRL1, ADH5, ARHGAP28, C1QC, CLCNKB, DPY19L1, ERN1, ESRP2, GDAP1L1, KRT17, LHB, LRP2BP, MED20, MRPL17, NMNAT3, PCDHGA1, PHKA1, PIGT, RAB5B, SPRY2, TMEM116, TRIM36, TRIQK, UBE2D2, ZNF738

Column: mmc2.xlsx-Table_S6-Unnamed_421
Genes (25): ABR, AMOTL1, CCL11, CRELD1, FHAD1, KIF22, LSM11, MED20, MTRF1L, NOP14, NUP88, OR4N5, PLSCR5, POMZP3, PRPF38A, SAXO1, SERPINB1, SH2D7, SLC22A8, SLC68A1, SYNCRIP, TMCO1, TMEM150B, TMEM167A, ZNF160

Column: mmc2.xlsx-Table_S6-Unnamed_422
Genes (25): AAR2, ABCB8, ALDH1L1, ANKDD1A, CD163, CEP85L, CLDN17, DOCK3, F12, GNB3, GNG7, IFI27L1, LPAR6, MPZL3, NT5DC1, PCDHA11, PHETA1, PRPF38A, SH2D4A, SLC13A5, SLC25A31, TMT1A, YBX2, ZHX1, ZNF711

Column: mmc2.xlsx-Table_S6-Unnamed_423
Genes (25): ARAP2, B4GALT5, BTRC, CAMK2A, CEP76, EPHA5, GPR12, HOXC8, HS2ST1, HSDL2, HSPA1L, KLHL26, LSM12, NDUFA8, NPHS1, NUBPL, OR10J5, OR1C1, PHETA1, PPP1R35, SCRG1, SSX2IP, SYN3, TADA1, ZNF16

Column: mmc2.xlsx-Table_S6-Unnamed_424
Genes (24): AHNAK2, ALG8, BMP3, CKAP2, COLGALT1, DNAI7, FAM9C, FLYWCH1, FNDC5, GAS2L3, LASP1, MALSU1, MPHOSPH9, MS4A10, NUBPL, OR2M3, P2RY14, PCNX2, PLA2G4D, RPH3AL, TECTA, TTC33, ZNF14, ZNF606

Column: mmc2.xlsx-Table_S6-Unnamed_425
Genes (26): ADA2, BLOC1S4, CCDC90B, CHIT1, CYB5B, DGKB, ELAPOR1, FAM163A, FAM78A, GPALPP1, HSPB9, ITIH4, IVD, MANEA, MAP1B, METTL8, MTFR1, MTFR1L, OR11L1, P3H4, PRAMEF2, RAD50, SOWAHC, SRPX2, TNFSF10, ZNF600

Column: mmc2.xlsx-Table_S6-Unnamed_426
Genes (25): ATP6V1H, CA5B, CDCP2, CLMP, CNGA3, CRYBB1, FCAMR, GEM, IL21, INTS11, KRTAP23-1, MIER1, MPHOSPH9, MRTFB, NECAB2, POLE2, PPP6R2, RAB11FIP3, SLC10A1, SMCO2, SP6, TMEM67, TMPRSS7, VAMP7, ZFP37

Column: mmc2.xlsx-Table_S6-Unnamed_427
Genes (25): APOBEC1, ATP5F1B, CHPF, CIDEB, CLIC4, DCUN1D5, GPALPP1, IPO9, KRT72, MAP1LC3C, MUL1, PCDHB6, PYGO1, SCLY, SHF, STX19, SYCE3, TALDO1, TAS2R13, TMED8, TNFAIP6, USP47, XYLB, ZKSCAN5, ZNF2

Column: mmc2.xlsx-Table_S6-Unnamed_428
Genes (26): ABCC6, AKAP7, ANAPC1, ARL5C, CA5B, CNMD, DHX40, EOGT, FCF1, FOXN1, IGSF6, INSC, LYSMD4, NPAS4, NR1H4, OTOL1, SIX4, SLC19A3, SMAD2, SMPD2, SPANXN5, TBX19, TMEM170A, TPRG1L, TUBB, ZFP42

Column: mmc2.xlsx-Table_S6-Unnamed_429
Genes (24): ANKRD26, CA12, CHPF, CLN8, CLTCL1, DDX54, FAM161A, FBXO43, IFNE, LRRC14B, OR52N2, OSBPL1A, PPP2R5D, RBBP4, RNASE8, SARDH, SPRED1, SPTSSA, SPTSSB, STK38L, TFF3, TMEM70, TMEM74, TNK1

Column: mmc2.xlsx-Table_S6-Unnamed_430
Genes (25): ANXA3, C1QTNF7, CAMLG, CHRD, DHX40, FAM24B, GABPB1, GBP2, GPA33, GPR158, HACE1, HAX1, HDAC3, HORMAD1, KCNH6, LRRC4B, METRN, OR51B2, PPP2R5A, PSG4, PTH, SETD3, SF1, STYX, ZNF582

Column: mmc2.xlsx-Table_S6-Unnamed_431
Genes (26): ACADS, ALDOC, ATXN10, CABP2, CCDC106, CFAP65, COX6B2, CYTL1, ETV3, FAM161A, HOGA1, LIG3, LRRC1, MEX3D, MROH2B, OR56B4, PEX2, PRKACA, PTGER3, SAMD4B, SERPINA7, SERTM1, SH3RF1, TBC1D15, TEKT3, THOC1

Column: mmc2.xlsx-Table_S6-Unnamed_432
Genes (25): ACE2, ADH1C, B4GALNT2, CNTRL, CORIN, CROT, EFL1, FAM24B, FRMD4B, GRXCR2, H3C8, HEBP2, IKZF2, KLF13, LRRK1, NEK10, PDPR, PFKP, PTPRZ1, SHISA3, SPIRE1, TEX2, TMEM167B, XPA, ZNF415

Column: mmc2.xlsx-Table_S6-Unnamed_433
Genes (21): ANO1, BCOR, CALU, CCDC137, CXCL16, DNAH7, ETV3, FOXD4L1, HPS4, INTS2, LRSAM1, OR2T34, PANK3, PCGF6, PRCD, PRKACG, RAG1, SGCG, TAF6L, ZNF141, ZNF273

Column: mmc2.xlsx-Table_S6-Unnamed_434
Genes (24): AK7, BTN1A1, C4BPB, CCDC120, CDS2, CPED1, CT83, HDHD2, HUS1B, KCNJ4, LAX1, MAP7D2, MS4A3, NIPAL2, POLR2D, RET, SPANXN4, TMEM50B, TRPV2, TTC27, U2AF1, UNC13A, XPA, ZC3H12A

Column: mmc2.xlsx-Table_S6-Unnamed_435
Genes (23): ACACA, ACAD9, ALOX5AP, CENPH, CFI, CIB4, CTSC, CYB561D1, DSTN, FRMD1, G6PC3, GIMAP6, GRM2, INHBC, P4HTM, PAIP1, PCDHGA5, PPARGC1B, TRIM77, VWC2L, ZNF141, ZNF213, ZNF658

Column: mmc2.xlsx-Table_S6-Unnamed_436
Genes (25): ACACB, AGPAT1, ALS2, ANKRD13B, API5, ARPP19, CDYL2, DAB2IP, DEFA5, DUSP19, GLUD2, IFI27, KRTAP1-1, NANOG, PCDHB4, PLXNB1, RBP2, RHO, SCG2, SLC2A14, TLR5, TMEM42, TTC27, UNC45A, ZC3H12C

Column: mmc2.xlsx-Table_S6-Unnamed_437
Genes (25): ARHGAP5, ASPNAT, ATP4A, CAMSAP2, CARD10, CASKIN1, CEACAM18, CHRNA10, CLASP1, GPR15, H3C12, KCNMB3, KCNS3, MMP17, MUTYH, MYNN, NLRP8, OVCH2, PPARGC1B, RNASEH1, SLC13A4, TK2, TMEM242, UTS2R, ZBTB18

Column: mmc2.xlsx-Table_S6-Unnamed_438
Genes (24): ASCL3, CCDC136, CTRL, DBNDD1, DPT, DUSP19, ESYT3, ETNK2, FAM76A, GPR171, HOXA2, IHO1, LAMB3, LYPLAL1, NOP10, PLN, RASA4, RIT1, SLC7A13, SPATA31F1, TNPO2, TOPAZ1, WWC2, YIPF6

Column: mmc2.xlsx-Table_S6-Unnamed_439
Genes (22): ADH5, CHST8, CYP4B1, ELFN2, ENTPD6, FBXO30, FCGR2A, FXYD3, HTR3B, MACF1, OPN1SW, OR2G3, ORMDL2, PAX6, PIGL, PIK3R4, PLEKHH2, SH3PXD2B, SPATA4, TUBG2, UTS2R, WSB1

Column: mmc2.xlsx-Table_S6-Unnamed_440
Genes (23): CFAP44, CNNM3, CXXC1, DAPL1, ESX1, GPHA2, GPR171, IL25, IRF1, MCM6, NICN1, NLRP1, NPAS2, OLFML1, POLR3A, POMZP3, PRMT6, RRAS2, SKIDA1, SMG8, TFDP3, TMEM98, ZNF561

Column: mmc2.xlsx-Table_S6-Unnamed_441
Genes (24): ADPRHL1, CCDC13, CIMIP4, FGR, ICE2, KLK6, LCN15, LRBA, MAGEB10, MAPT, MBD2, MRPL3, NECTIN3, NRROS, OLFM2, OR5B17, PGPEP1L, PIK3R4, POPDC2, PRXL2A, RPLP0, SOCS6, SPHKAP, SYS1

Column: mmc2.xlsx-Table_S6-Unnamed_442
Genes (24): ACLY, ANKRD52, CATSPERG, CCDC150, CEP85L, CLCA2, CPT1A, CRB2, CUL2, EXOC2, HARS1, MAPK12, MCM6, METAP2, OSTN, POPDC3, PPM1F, PPP1R18, RAD52, RASSF10, SCN2A, TNFRSF10B, WASHC5, ZNF333

Column: mmc2.xlsx-Table_S6-Unnamed_443
Genes (23): ACTR1A, ALG13, ATP1B3, CCDC13, CCDC27, CCN4, CD276, CERK, FAM124B, FLNB, HS2ST1, IL13RA1, KRT76, MYO1H, NBEA, NFS1, OR4D9, PATZ1, PLD4, PMS2, SDF2, TAS2R4, ZNF208

Column: mmc2.xlsx-Table_S6-Unnamed_444
Genes (24): BMP7, C2CD4C, CPT1A, CRYGC, DNAJA2, FLI1, GPATCH1, GTPBP8, ITGA10, JUNB, LSM5, MAGEC2, MRPL24, MRPL44, N4BP2, PAGE3, RGL1, SLC26A5, SLC43A2, TANC1, TLX2, TMCO4, TMEM97, WIPF3

Column: mmc2.xlsx-Table_S6-Unnamed_445
Genes (23): BMP10, CNKSR1, DCPS, DPRX, ERLIN2, FKBPL, GPR141, IL13RA2, IPO8, MINPP1, NBEA, OR13F1, OR8G5, OXCT2, PHYHIP, PWWP2B, RNF128, SMCP, TEAD3, TOM1L1, TTC33, YPEL2, ZNF578

Column: mmc2.xlsx-Table_S6-Unnamed_446
Genes (23): ATG3, BYSL, CD37, CHST4, DDA1, FRRS1L, KLC1, LPO, MANEA, MBLAC1, MOK, NECTIN4, NR5A1, OPA3, OR2T27, PDLIM2, SLC16A4, SLC2A13, SPDL1, STXBP1, TAS2R46, TLX2, TNNI2

Column: mmc2.xlsx-Table_S6-Unnamed_447
Genes (22): ARFGAP2, ARR3, C8A, CALY, CDC42BPG, CIBAR1, CLIC2, DUS2, ERLIN2, LGALS8, MIER1, MRPS18C, MSR1, MYO9A, NHSL2, PHEX, PMPCA, SLC25A20, SPTY2D1, TDRD9, TRMT2B, WNT10A

Column: mmc2.xlsx-Table_S6-Unnamed_448
Genes (22): CARD11, CYP1B1, DBF4B, DNAJC25, FAM131C, FRMPD4, H2BC3, H4C4, HELB, IKBKE, KCNH7, LIN9, NACAD, OPTC, POU5F2, RFC2, SP140L, SPDL1, STX16, TMBIM4, USP47, WIPI2

Column: mmc2.xlsx-Table_S6-Unnamed_449
Genes (23): ARID3B, ATXN2, CALY, EOGT, FAM135A, FKRP, FSCB, GAS2, HEPACAM, HSF2BP, LILRA3, OR4C12, OR5A1, PCDHGB7, POLR3G, SHISA9, SLC25A47, SLC44A5, TRIM26, UBE2I, ZNF266, ZNF609, ZRSR2

Column: mmc2.xlsx-Table_S6-Unnamed_450
Genes (24): ANKRD66, CCDC89, CD3E, CPNE6, DNAJC25, DPY19L2, FCER1A, FOXRED1, IL11RA, IL17F, IRX2, MORN5, OR4N4, PDCD2, RTN1, SCRT1, SIN3A, SLC12A7, SLC6A7, SPTSSA, STAU2, SYF2, USP34, ZC3H10

Column: mmc2.xlsx-Table_S6-Unnamed_451
Genes (24): AGT, CC2D2A, CIRSR, COL27A1, CTSF, CYTH2, D2HGDH, FLRT1, FSTL5, GRXCR1, HACE1, ICA1L, JCAD, KGD4, MCHR2, NLGN3, PLEKHG4, PLXND1, POLR2K, POLR3G, SLC24A2, SSX5, SYNE2, TNFSF11
